Paper: PMC3638713 (part 26 of 31)
Gene lists read by software from the paper's tables and supplementary files (Rummagene). Names were converted to human gene symbols, whatever the organism studied; row order is not kept.

Column: OTT-6-447-S4.xml.xls-t-test_p-value_threshold_0_05-Unnamed_104
Caption: Health. The fold changes of genes that were upregulated in cancer are also reported (**Supplementary Table 4**)  The fold change of genes that were upregulated in cancer
Genes (2426): SNRPC, KLHL20, H2AC6, SLC38A9, CPSF6, SLC39A6, BUD23, ONECUT2, PMF1, THRAP3, KMT5B, TELO2, ZFYVE26, NR6A1, ALYREF, PPP2R1A, TMEM164, NRDC, MYBL1, CLP1, ATP6V0E1, DYRK2, POLRMT, RBP7, TRIM27, ZMYM1, CUL4B, CHD4, HSPH1, ZC3HAV1, PA2G4, PIK3C2B, PSPH, SAYSD1, DHX9, ARMC1, VPS54, SLC61A1, WDR41, RBM27, DHX34, SRGAP2, RSRP1, TPD52L2, C17orf75, HSPB1, SETDB1, DPH2, GIPC1, NELFE, PEAK1, MTF1, CENPU, DTX3L, ENTPD6, ASPM, ZIC1, NEK7, IFI44, GBP2, SLC35E2B, MTX3, MCM6, CASC3, KHDRBS1, HNRNPR, TRIM39-RPP21, SBNO1, CDC23, ZNF226, PPP2CA, ABT1, TOP1, DTNA, APEX2, PRPF4, ZNF862, SP1, RP9, MRPS21, EXOG, ECPAS, TSEN54, VPS13A, DDX11, NDC80, EID2, USP21, CABYR, KLHL42, CYP2R1, POLR2J2, C1orf35, MRAS, PHF1, DCAF8, WDR55, TRMT61B, AP3B1, PCID2, IFI27L1, PIEZO2, PAQR9, TBCE, ANKRD36B, MTA3, POLA1, TICAM2, RBPJ, SMARCAL1, APAF1, CRACDL, CBX1, BYSL, DDX46, TAF11, ARHGAP27, CCNG2, LPCAT1, VAPA, PAK2, APBA3, MIS18A, ZSCAN21, GOLGA6L9, ARV1, BBS2, ACER3, TJP1, EDC4, WARS2, RAB13, LRRC1, COPS7B, GRN, NEMF, INTS11, SETD2, ZNF75A, SERINC3, OTUB1, RBM39, KIDINS220, RACGAP1, IP6K2, TSLIG3A, EDC3, ARPP19, CIAPIN1, CNOT9, EXOSC4, CANX, SWAP70, SLC22A15, FBL, GRK6, HELLS, MEA1, LSM14B, QRICH1, AKR1B10, SRSF1, IFT81, RAB3IP, SPIN2A, MFSD6, CARD8, ESCO1, PIGG, SPATS2L, B4GALT7, PRDM15, ATP9A, COMMD5, RASAL2, JRK, UBE2I, POMT1, SLC39A1, CLK2, KIFAP3, TMEM131, KHDC4, BAZ2A, NPM1, MYLIP, MCM7, ENSA, ZWILCH, TRAFD1, COP1, PSME3, GCN1, SH2B1, RPL36A, RPL17, CCDC97, CBX3, PCGF5, TRMT6, PHF6, STIL, MRPL24, CCNE1, HEXA, OPN3, NMT2, UBE4B, CMTR1, B4GALT3, NTPCR, FMR1, ZNF410, GRIPAP1, EHD4, PLA2G4C, SMARCD1, MAP3K7, NTAN1, BCAN, RFXANK, SPAG5, AACS, KIF11, PBK, RRM2, CASK, COL4A2, MRTFB, LUZP1, NCSTN, CCT4, MAEA, FAT1, NRAS, DEPDC1B, PPP1R35, MEMO1, ELOVL2, GPALPP1, KCMF1, KIF3B, EOLA2, MICA, PPM1D, YWHAG, JRKL, IARS2, POLR3C, MED12, BABAM2, RCOR1, HERC2, LENG8, TAF9, CDK5, THUMPD2, CEBPZ, GM2A, STK39, TCF3, MAPKAPK5, ADIPOR1, CEP68, RPS6KL1, PRPF40A, NFYA, RAD21, OTUD3, SERF1A, KDM3A, NELFA, TMED7-TICAM2, ANKRD16, TSN, ACTR1A, HMGA1, RAB4A, PLAG1, SNRPA1, NIPA1, TPM3, PDPK1, KIF2A, PCGF1, GOLGA3, PRKAB2, PIGT, RNF4, ZNF585A, PTGFRN, PRKD2, SP140L, AHI1, FAM111A, ITGA6, NCAPG, CAMLG, SRPK2, NOLC1, STMN1, RNPS1, HTT, TXNDC16, CARMIL1, EBF1, EMC8, ZC3H11A, RIMOC1, NEDD1, PWWP2A, IK, ASAP1, BTAF1, UXS1, CUL7, NEK2, TBC1D25, IFI35, SHARPIN, EXD3, KCTD13, CDC25B, AQR, PHF19, WASHC2A, DUT, SUPV3L1, CXXC1, AGAP3, TOP1MT, NDRG3, UVRAG, YY1, NOA1, ARHGEF11, LIG3, NSMCE2, ATP6AP2, ZNF516, TRIM28, SURF6, DVL2, NKIRAS2, DIABLO, MAPK9, CEP170, CASP2, CHAF1A, VPS8, ANKEF1, DNAJC9, WASHC4, VMA12, BRMS1, TEX10, CYP27B1, EIF3G, ZNF493, PPP1R12A, POLD3, ADSS2, FER, ZNF217, ZNF638, BARD1, CDC45, RNF25, VTI1A, CENPN, BUB3, LYSMD1, GAPDH, SEPTIN8, PPP2R5D, RBIS, PLEKHA8, TAPBP, KCTD1, N4BP2L2, ERF, SLC12A7, TARDBP, ZDHHC9, MAGED2, PEX6, AATF, RPS6KA3, TIMM50, STAT1, HNRNPA3, HMGXB3, NRF1, PACC1, CHCHD3, MTR, CCNL2, ABRAXAS2, ALDOA, COLGALT1, MAP3K1, FCHO2, ZNF436, SNX24, CD200, CYRIB, AKIP1, ATXN2, RASEF, MAPRE1, CDC7, PTPN14, SNW1, ISG20L2, STAMBP, RHBG, MED28, AP5Z1, YTHDF1, CCT3, MTHFSD, CEP164, LRRC37A3, ANKLE2, KPNA4, CDK5RAP1, SCAF11, RUMY4, PEX11B, SHC1, RAB11FIP2, TPX2, ANAPC4, SAE1, FBXL18, DUS4L, RBM41, PSME2, RBM24, TYW2, DGKQ, NUB1, IDUA, GLUL, ERCC3, METTL17, TBCC, ZMYND19, SNAI2, CKAP5, SLC36A1, CKS2, PPP2R2D, UBA2, LUC7L3, PCNX3, SMAD3, L3MBTL1, RELA, FBXO31, ZCCHC8, ZBED5, TMEM245, PYCR2, RUMY3, EZH1, CENPF, MAVS, BRD7, DNMT3A, AP2B1, PHIP, COMMD2, RFC4, COMMD4, TRMT61A, ZNF251, NSUN4, PPAN, MICAL1, ZNF740, VEZF1, NUP107, SMN2, OSBPL3, MRGBP, DPY30, FLAD1, ZNF195, ZBED3, WWP1, GTF3C1, OSBPL2, OSER1, ASXL1, PPP2R5A, TRMT5, VPS37C, DDX56, PLCB1, EML4, RAB11FIP3, TMEM39A, SGO2, C11orf58, FOXK2, CTSA, ZNRF1, SYNRG, ZBTB35, RABIF, PKNOX1, TNRC6B, BBX, TBC1D12, AGO2, TBC1D7, PLK1, CAPRIN1, NUP43, WASHC2C, MED14, SMYD2, DHX8, SMC4, RBM33, CALCOCO2, SPC25, RRAGD, TRRAP, RIT1, DENND4B, MFSD12, RNF113A, GGA2, RETREG2, SQSTM1, C8orf76, GPKOW, PABIR2, EXD2, UBTD2, TAF1D, HNRNPH1, RALBP1, PDZD11, F5, LRPAP1, RPS20, PABPN1, ZNF84, STX18, FCSK, RIOX1, RBM22, ASXL2, BANF1, AIDA, XPR1, UBAP2, DARS2, RALGAPB, PTBP3, GABBR1, LRRK1, SLC25A16, NUDCD3, CAPN2, H3-3A, DROSHA, PUS7, CCHCR1, MED25, HIGD1B, FAM184A, PHF21A, ZNF264, PSMB4, RPL7, BIRC5, DLG1, RMND5B, SOX13, ERBB3, RBM14, TMEM101, HNRNPA2B1, PAPOLA, GIT2, WDR12, CCDC66, NARS1, TEAD1, C18orf21, NUSAP1, CDC37, COG4, ATRAID, FAM149B1, KIAA0232, HEY1, CDC27, ITM2B, RINT1, GPATCH2, BEND3, LCMT1, USP1, ATPSCKMT, ZKSCAN4, UTP14A, PPP4R3A, RBCK1, MRAP2, LRRC69, DHX29, APC, RNF20, ADPRS, ZNF148, BCOR, RPS16, THUMPD1, PTK2, HMMR, USP42, RSF1, H2BC12, WRAP73, SPAST, XPO1, RCN2, WASF1, SPTBN1, DISP1, TATDN3, EXOC6B, CLN6, RNF207, ZIC2, RGP1, ACBD6, AP4B1, ZNF623, PABPC3, H2BC12L, NDUFA12, PRR11, LCOR, NOL3, TLK2, WASHC1, RBBP7, HNRNPUL2, LIMD1, KDM4A, PEX2, NME7, ATP6V1E1, SESTD1, VCF1, KCTD2, ASF1B, TDG, SNX33, ATP6V1A, CEP78, YTHDC1, SP100, DENND5A, MCM4, DHX36, SEMA4F, NAXE, RUFY1, NUP133, ARPC5, PRAG1, PRP4K, ZNF318, PPME1, HMGB3, AP1M1, ZNHIT2, HOMER1, MR1, KPNA3, ZMYND8, C5orf22, GBA2, NOL8, WDR20, ZNF200, SMYD5, BCLAF3, NAP1L1, MID1, UHRF2, ICE1, KARS1, TXNL1, IRF2BP2, DRC8, CBFA2T2, DEPP1, IQGAP3, DDX6, ROCK2, SINHCAF, ENTPD1, SMAP1, IFT25, CUTA, CEP350, UPF3A, DET1, NECAB3, HSDL1, TAF4, ERO1A, DCLRE1C, GTPBP4, EFHC1, GNL2, TOMM20, MSS51, TRIM21, ETV3, APOA2, BGLAP, CANT1, CDC73, BUB1, NOSIP, DENND10, SORT1, CENPA, PGBD1, ANKRD29, GNS, TIMM17A, PSME3IP1, MDM4, JADE3, FARSA, SPRYD7, ARF6, IRF3, AKAP8L, RNGTT, ANKHD1-EIF4EBP3, PEDS1-UBE2V1, NUP210, AKAP11, CPSF1, DDX49, GNPTAB, GID8, MOSPD1, METAP1D, PARPBP, PIK3IP1, MED16, CDK2, TSLIG2, GPI, PSMB1, SET, LNPEP, VPS33B, CCSAP, TNPO1, PDGFA, CDKN2A, NSL1, STX7, ZNF692, SATB2, TDRD3, PDCD11, HSD17B3, NOM1, EFCAB11, PDCD5, SS18, RC3H1, SMARCA4, CASD1, SMAD2, MLLT10, EXOSC10, UFC1, PHF20, COX20, WDSUB1, NT5C3A, CDYL, HLA-C, JMJD4, DHX57, AGGF1, MAP4K3, NSD1, SRSF2, EZH2, THY1, FBXO38, GTF2H2C_2, TCF12, BLTP3A, C1orf226, TTC13, SMG5, PDCD6, RGS5, IWS1, HECTD2, ZNF706, TBC1D20, GPAA1, STK11IP, LRRC37A, CSTF1, WAC, EMD, ZC3H18, RBM10, MTX2, ANAPC7, HGS, CCDC59, PPWD1, BCAP31, TIGD7, OTUD5, TIA1, PCF11, CWC27, SLC75A1, RSRC1, ZCCHC17, SACK1H, NEU1, C2CD3, EXO5, NSUN5, BMS1, DPP3, KCNE5, GIGYF2, TIGD1, DNTTIP2, CYTH2, RILPL1, PSEN1, ANKRD27, IRF6, TRMT1, LGALS3BP, CDKN3, RPL39, HDAC2, NEK9, KCTD10, SH3BP5L, CTNNA1, ADA, FAF1, APOL2, UTP6, VIRMA, BMI1, PIAS1, CENPK, AGRN, HMG20A, COG5, PRUNE1, CXCR3, FAM120B, E2F7, STX16, JTB, MTCH1, POLR1C, PM20D2, TOX4, TMEM267, RB1, C6orf136, UPF3B, RALA, MTPAP, PUM1, MPHOSPH10, NSMCE1, IMMT, FOXK1, SNAP47, NDUFS4, NOP2, NDC1, PRR14L, ANO10, FBXL12, METTL25B, CCNB2, U2SURP, RASSF4, MACROH2A1, PARP1, EOLA1, EIF4E2, DEDD, ATP2C1, VWF, KLHL7, FANCD2, MFAP1, ZNF449, RAB10, TMEM161B, DPF2, UBE3B, COPB1, NKAP, CCT7, SLC66A1, RNASEH2A, CCDC14, ATP8B2, CPNE3, SIRT7, ZBTB8A, UBFD1, ELK4, MPP7, GATD1, VPS39, TRAF2, NFRKB, PARP12, FUCA2, LAMP1, ZMIZ1, FBRS, SMN1, ZNF678, BRCC3, KIF23, SMC3, EIF2B4, NICOL1, ZMYM3, DHX35, KIF20A, CENPL, FAM174C, PTPDC1, RAD50, WDR26, KIF14, PHC3, DCK, GOSR2, NAP1L4, PIK3R3, TP53BP1, PSMD1, RPL37A, FTL, RPL12, RAP2A, ZNF143, TMEM59, CNOT11, TCOF1, RFX5, DNAJC7, EXOSC1, MAPT, RPS6KC1, LRRC20, UPF1, MYO9B, SELENOH, G3BP1, EIF5B, ATF6, CTCF, SLC35E1, PRPF6, PTCD3, PARP4, KLHL21, KANSL2, DAP3, DEPDC1, TMEM229B, SFSWAP, TAB3, CDK7, ZMYND11, ITGB1BP1, RAB11FIP4, TOMM6, TP53, SUCO, GSK3B, CDIN1, C3orf62, PRDM4, KNTC1, TAF1, SNF8, KDM2A, BUB1B, ALMS1, NOL12, CSNK1D, DKC1, TRAF3, ATG10, YTHDF3, ISCA2, ZNF473, DDX41, MCM3, BET1L, DLG5, PTPN1, KIF2C, HSF2, ARF1, KPNA2, NFKB2, MEAF6, SPPL3, SLC11A2, DCP2, B3GALT6, ABHD4, MED29, ECD, VAMP5, BORA, DLGAP4, POU2F1, SF3B4, SMAD4, TTC1, TMEM183A, NOP58, EIF6, EIF3B, ZNF337, TMEM79, PRCC, ZNF346, PNPT1, SHTN1, FRMD8, HNRNPC, GORASP2, RHOBTB1, USP3, ARHGAP17, NUP155, TMEM68, DVL3, MRPL49, LIX1L, SCPEP1, BOD1, FAM193A, NAA40, NME3, PUS1, DBF4, IDI1, TASOR, SMURF2, SMCR8, TUG1, PODXL, CHD3, CD46, CERS5, NSMCE3, MELK, DPP8, CDKN2C, MLH3, VIPAS39, PHF11, SSB, ZDHHC24, AMMECR1, RNF34, STAG2, RNF8, TAX1BP1, OTUD6B, FLVCR1, PLCE1, CHFR, E2F6, SFR1, FUBP1, SREK1, PCNA, PPIH, HIP1R, RCOR3, ILF2, ITGB7, FUS, RIC8A, DDHD1, ZWINT, TAF7, ENTREP3, NAA10, CNOT4, SLC39A3, OSGIN1, AMBRA1, MCM5, MSH6, SCNM1, NAV1, RAB24, SNX6, FAM219A, MTX1, ANAPC5, UBE2T, HCFC1, FNIP1, UBTF, CACUL1, METTL5, CEP72, PURA, EFR3A, RNF220, SKIC3, MTHFD1L, ATAD2, RPRD1A, RPP40, SPDL1, ANP32E, MTPN, FAM219B, DDX59, TTC4, SCAMP3, CSE1L, IFT52, TBC1D31, CDC42BPA, IRAK1, CDC42SE1, TECPR1, PRPF19, RPS15A, ARHGEF28, MAX, TOR1AIP2, LARS1, DDX39A, RBM4B, VPS72, DNAJC6, CPD, PHF23, ZBTB7B, MROH1, EIF4G3, STAM, PAQR4, UGGT1, SNRPB, SNAPIN, TMOD2, SMCHD1, NAGPA, ZSCAN29, LAMP2, PDCD2, PIP4K2C, SACK1D, POGK, HTATIP2, TTC17, RTCA, HOXA7, HNRNPA1L2, GALNT11, MYBBP1A, TCFL5, BMPR1A, BPTF, RAB21, CNOT2, SUPT7L, WIPI2, FADD, CNOT6, HNRNPU, ADISSP, CELF1, RBM28, SPIDR, VPS11, ACSL4, DLGAP5, WDR70, GPATCH8, CPE, CCDC142, MPPED2, HEATR5B, LRRC58, UROD, IGSF3, DNM1L, PLEKHG2, INTS8, WIPF2, LZTS2, DNAJC5, TTL, CC2D1B, COL7A1, CBLL1, MED1, PRC1, AIRIM, TRAPPC9, VDAC2, SRPK1, CYTH3, PRKAB1, KIF15, RBM15, C2CD5, ABCF1, PGP, RFC1, PKM, RCCD1, GLMP, PAPOLG, RFX3, GLYR1, COA7, FRMD3, NDE1, DENND6A, MEPCE, MEX3C, EIF4A2, MED19, STAU2, SPATS2, SIN3B, ZKSCAN5, KRT23, NOC2L, CLIP4, RPS19, PARG, VPS41, C1orf198, TMEM38B, RALGAPA1, SMARCD2, ZNF791, NLK, CPSF3, UBQLN4, RUSC1, TUFT1, RB1CC1, SNRPA, PDZK1, LOC728743, TMEM209, KIN, ZRANB2, IPO9, AMY2B, ZNF605, ZMYM2, UNG, VGLL4, RBM45, PRPF3, RMP64, ASB7, SLC7A6, AREL1, HSP90AB1, DNAJC14, MAF1, HAUS4, PML, PHF3, NCOA3, SAP130, VAMP1, C6orf47, C10orf88, FAM53B, B3GALNT2, REXO4, NUDT19, DYNC1H1, PSME1, TRIM23, PEX19, ZNF764, CD2BP2, ATP6V1F, DRAP1, SYF2, ITPR2, SPTAN1, VPS13B, HAUS3, AAR2, LMNA, STRIP1, NUCKS1, METTL13, LTAP1, MED17, RUVBL2, APH1A, SUGP1, SNX21, VPS50, RPL10A, CCNA2, SF3B2, SKP1, SPIN3, DDI2, RLIM, SRSF3, ZSCAN25, SKIC2, HP1BP3, FAM50A, R3HDM1, DSP, MDM2, YTHDF2, IFIH1, DDX51, NAIF1, FASTKD3, TTC27, TASOR2, TPGS2, DEF8, RAD51AP1, ZBTB11, C2orf68, ORC6, PNKD, GPATCH4, BPNT2, TBL1XR1, SLC25A40, ABCC10, HMGN4, NIN, IMMP2L, LUC7L2, TNFRSF25, CCAR1, ARHGEF18, LBR, RNF31, NEDD4L, LEMD2, E2F8, PRKAA2, EIF3A, TIPRL, SPPL2B, KPNB1, HKDC1, NUP160, SOS1, CBX5, MDH1, ROBO1, VRK1, ANKS6, ZNF322, MSI2, GTF2H2, ZNF282, ZNF746, ASH1L, BRAP, GMPS, CHLSN, FOXJ2, PTPRH, QTGAL, ATAD2B, SMAD5, MCM3AP, ALG6, PSPC1, TCF7, KMT2E, ITGB3BP, MRPS11, CHCHD7, CARS2, NUP153, NAT10, SPIN2B, PRMT5, HARS1, MGAT4A, PTMA, UQCC1, TSLIG3C, USP34, MTMR1, FANCI, CPLX1, TRMT13, TSC2, NOD1, PIK3CB, UBE2V1, UBE2Z, AP3M2, ATP6V1H, RHOT2, AP3D1, CCDC88A, DNPEP, DNAAF5, ABL2, THOC2, NONO, RAP2B, HNRNPM, NVL, UBD, SLC41A3, SYPL1, NKRF, AGK, MAN1B1, DIP2A, ANGEL2, ATP6V0A1, RNF115, LAS1L, ZNF544, RIOK1, SENP1, SIRAL2, GGPS1, GOLGA8A, EIF4EBP3, H2AZ2, RBM12, MRPL9, EMSY, ACAD9, ERMP1, ENAH, DMTF1, RNF144A, QTRT1, URGCP, SLC26A6, OXLD1, MAU2, ZNF263, COL15A1, CPQ, ANAPC1, QKI, UBR5, PRIM1, MUTYH, TTF2, PPP4R1, HDGF, SERGEF, TP53BP2, EEF1D, BLOC1S3, AMMECR1L, JAG1, TYMS, MAP3K11, EXOC2, AP4E1, JMJD6, CCDC6, UBE2S, ZNF766, NUF2, ZNF581, XPO4, ATF7IP, AHNAK, GPS2, ILF3, PTGES3, RPP21, DCAF15, MARK3, GOLM1, CREB3L4, TACC1, GPHRB, RMI1, ZNF174, SPTLC2, GLS, CPAP, CEP152, OLA1, SMARCE1, PCYT1A, SETD1B, ZFP90, CAST, IFFO1, B3GAT3, GGCX, DCAF17, SFXN4, GMNN, KDM5A, DHX16, ZNF146, DCAF16, ASF1A, FTSJ3, SART3, PDHA1, SLC68A1, FASTKD4, POLR2G, HTRA2, PCLAF, SLC25A29, PCDHGA4, AKR1C3, YEATS2, GOLGA6L4, PREPL, ZNF211, RBM12B, APOOL, ARIH1, DHX30, OGT, ZSCAN30, PPFIA1, TENT2, PIAS3, POLR2D, LARP4B, CLTA, HARS2, NACC1, SLBP, ABCF2, TEFM, LYZ, USP39, DNAJC2, PRKCI, FEN1, DZIP3, C11orf68, QSER1, EP400, CDK1, USP7, DBF4B, SLC25A6, UBE2D2, ACLY, EPRS1, PWP1, HAUS5, ST6GALNAC4, PIGU, KAT7, CENPW, KDM5B, KANSL3, ACD, HLA-A, TPGS1, TNRC6A, VPS13C, TRIM56, MED20, PEA15, MBD1, PFDN6, CDK16, TERF1, LMLN, STX6, ST7L, TBP, IP6K1, POLR2H, CENPE, ZBTB33, R3HCC1L, GINS1, RNF187, PGS1, EIF3D, MYO5C, DNAJC11, CAD, HINT1, AAAS, NCAPG2, PHF14, ZNF652, RAPGEF6, MSH5, SCRIB, RBM8A, HEATR1, MRE11, CAP1, RAC1, CD34, PCMTD2, CC2D2B, AHSA1, MOV10, EXOC4, SLU7, ZBTB18, KCTD6, RNMT, ABCC5, GEMIN5, BBLN, SLC35B3, PFAS, IER5, MMS19, CCL20, SGPL1, LRRC37A2, TRIM6, HACD3, METTL9, CDK8, NUTF2, MANEAL, ANLN, HPS1, FAM131A, NOP56, ZNF165, RASA2, GTPBP2, WDR45, PAPSS1, INPP5F, GOLGA8B, NUP42, KIF3A, EIF2AK2, PNISR, RFC3, ZFC3H1, MICB, FBRSL1, GDI1, CAMSAP2, HMGB2, TMPO, IL22RA1, ARMC8, DDX17, ZBTB38, GALNT10, ZNF398, POLG2, MYPOP, HTATSF1, OSGEPL1, FSAF1, FAM24B, ADD1, RBMX, DSTYK, MARCHF6, RAE1, EXO1, CDIP1, CPT1A, BTN2A1, KCTD3, SUGP2, DENR, CACYBP, TSG101, AURKA, COQ8A, CCDC86, SFPQ, UBE2Q1, LASP1, MIS18BP1, IRS1, SAC3D1, NSMAF, EDRF1, CSNK1G1, EFNA4, HSP90AA1, ATF2, CHTOP, CHD1L, MED13L, GSR, GATAD1, TROAP, MROH7, NENF, PDPR, BRPF3, POLR1A, HHAT, GLE1, NAA25, CNOT10, CDC42SE2, JAM3, STC1, SRP9, UHRF1, TRAF5, WDR13, ATR, ANKHD1, NIPA2, ARID2, VPS45, CEP55, NIPBL, FAM161A, SNRPE, SMURF1, PSMD4, RRAGC, UBL7, CORO7, UIMC1, AFF4, POLR1B, VCPIP1, MSH2, KIF13A, CERS2, SLC26A11, KDM1A, MAML1, SSU72, RGL3, RRP15, SAFB, FAM168B, STARD7, DCTN4, GON4L, ZDHHC18, HDAC5, SAMD9L, LANCL1, RBBP5, UBE2J2, SAP30L, ATG4D, NCOA6, TRIM39, TRIO, UNKL, ATG12, SMIM29, EIF3CL, ZBTB41, RHNO1, THSD1, TET3, HFE, TUT4, CLCN7, ZC3H7A, COA6, SEC24C, C5orf34, DLST, GATAD2B, TMEFF1, POLR3A, C6orf62, MATR3, EIF2B1, SAFB2, TRIM52, ZSCAN9, DYNLL1, LIN37, STRBP, MBD6, KLHL36, SLC18B1, MAP4K4, TULP4, BROX, ZNF202, REPIN1, CDC25C, AARS2, YY1AP1, KRTCAP2, GTF2H2C, KDM3B, DDX1, SEPHS2, CILK1, PIR, CSNK2B, SLC9A6, AAK1, NMNAT1, GPN2, ELMO2, PRKAR2A, SLC26A2, SLC39A10, TMSB10, LDB1, DNA2, PARP9, CRYZL1, PRICKLE4, CAP2, PUM2, TOPBP1, COX15, ZNF562, PABPC1, FBXO45, CDK11A, SMARCC1, SLC35H1, TCHP, EXOC3, TSPAN17, RAB22A, ZNF286A, DYNC1I2, SLC12A2, ZNF500, UHMK1, UBC, CCDC93, ZFAT, GEMIN8, POLD1, BSG, GPD1L, SOX9, TMEM69, TARBP1, TAF5, ZEB1, GBA1, ZFP62, PTBP1, WDR74, JCAD, MRPS5, MITD1, SART1, MKRN1, GOLPH3L, GNPAT, PYGO2, TIAL1, NAPB, TMEM167A, THEM4, TMEM161A, VPS52, VOPP1, VPS16, UBN1, NFATC2IP, KAT6B, DAZAP1, MAP2, TAF2, CSPP1, WDR5, NUP37, NCBP2, SLC22A5, FKTN, AFTPH, GGA3, ZC3H8, ATP5MC2, UQCRC2, POGZ, INTS3, PCED1A, RAB3GAP2, TFIP11, SLC38A6, OGA, MSL1, PPM1G, BBS4, SNRNP48, GDPD1, RTF2, SPNS1, PIGC, BRD4, ABCC6, MYO5A, RUMY2, DUSP12, ZNF598, HNRNPA1, MARCHF8, MAD2L1, AGPAT1, RNF213, NAA16, YLPM1, MASTL, ARHGAP12, TCERG1, ZMYM4, MAPKAPK2, ZNF234, MOB2, MTOR, ZNF302, HOXA3, IL1A, BDP1, SMYD3, HDAC1, YWHAB, RFX7, CS, GTF2IRD1, BRD2, H2AZ1, BOLA2, ZNF7, MGME1, TOP6BL, AAGAB, HSPD1, FANCG, HSPA4, DNM2, PRXL2B, LAMA4, EARS2, COPA, SHROOM1, TRIM31, TMEM185B, UPF2, NAT9, NOL10, PLXNC1, EGLN1, NRBP1, EPM2AIP1, SUZ12, TRIM11, TCF19, LRPPRC, VPS35, SKAP2, GALT, SANBR, SCAPER, TIMELESS, CCT6A, ZBTB3, EIF2AK1, PDS5B, APBB3, BICDL1, AVL9, FANCA, USP33, DIS3L2, UBAP2L, ADAM10, TBX19, SHQ1, DESI2, CDC16, PAIP1, TRIM4, LOXL2, ARFGEF2, ZNF107, CDK12, SYNGR1, ITSN2, AGBL3, BIRC6, RBM42, TMEM219, LSM2, CASP8, PPIA, ATL2, METTL4, RBMX2, PIGF, SF3B1, HOXA13, E2F3, ADCK2, ZNF419, RNPC3, GAK, CHN1, PRRC1, DTL, ARHGEF9, ERAP1, WNK1, OAS3, LYPLA2, ULK3, SERF1B, SNX12, KIAA1958, PI4KB, STK24, LARP1, ADAT2, PIP5K1A, ZNF260, PARD3, TAOK3, SLC4A1AP, UBLCP1, SMNDC1, KIZ, NUFIP2, RBBP6, ADAR, CHD7, STUB1, CUL4A, DNTTIP1, EED, WDR77, NUFIP1, BOD1L1, PRIM2, ARK2N, CKAP2, WTAP, SHANK2, RBM34, CKAP4, RPL7L1, ZNF587, KCTD7, XPO5, ZNF16, POLM, EIF3C, CDAN1, CAPN1, LGTN, PUF60, BCL2L12, PDE7A, POC5, PGAP2, BTN2A2, SNX27, PLVAP, ACP6, ATP6V1C1, STIP1, PFDN2, SPOPL, FNBP4, BCCIP, CNOT1, PRR14, ACTR10, TRIM32, SLC38A11, NFATC3, FXR1, CADM1, ACTR5, PRRC2C, GNB1, STK25, CEP295, FAM114A2, ZNFX1, PMS1, BRWD1, NPC1, UBE2M, TMCO1, PLEKHH1, RPL5, GLMN, BLM, RELCH, HEATR6, DDX31, KLHL12, RNF19B, NCAPD2, MPZL1, GKAP1, PTCD1, SCAMP1, DDX24, CUEDC1, SEC16B, CRYGS, RPS27, CHAMP1, NBR1, DNMT1, ESYT2, SP110, TDRD7, RBM4, MTIF2, CSTF2, OTUD7B, KIF18A, DGKZ, STK4, EIF2S3, ECT2, PTTG1, COIL, ZNF207, CTNNB1, OFD1, DCTN2, MAPK8IP3, METTL3, OIP5, WBP11, BRD9, TRIM33, TPP1, CRAMP1, TEPSIN, COL4A1, TLE1, MCM2, MFF, GTF2I, NHSL3, HNRNPK, LRRC37B, PURB, DNAJB6, BAG2, DNAJC13, TPR, ZHX2, CDK11B, NAE1, SNRPD2, NPC2, PBXIP1, ANKRD11, PDRG1, EPG5, ARID4B, RNF44, C2orf69, ADNP, RHEB, ZBTB24, RTP4, GGNBP2, KLHL23, ZZZ3, TFCP2, ANP32A, ZBTB40, CUL9, PBX2, ZNF532, NIPAL2, ACTMAP, FANCF, INO80E, RNF157, BOLA2B, ANKRD9, YWHAZ, WRNIP1, TJAP1, RPS10, MAD2L1BP, CSRNP2, EIF1AD, RRM1, ZNF512, METTL18, UTP4, CREBBP, ZNF3, SMAP2, MBD5, VSIG10, NOL11, CKAP2L, SMG7, CCDC91, ZKSCAN3, RAB5B, INPP4A, ZNF101, BICD1, CNOT8, ZSCAN32, SAPCD1, NBPF1, PPHLN1, ANKZF1, WDR75, PYGB, CYSTM1, ATG13, RAMAC, DDX10, DCAF7, MTA1, PRDM10, TDRKH, IRX3, NSD2, WASF2, MKI67, IGSF8, DUSP28, FHIT, PSMG3, AIFM2, MED23, NTAQ1, CNP, AGPS, JADE2, VPS26A, S100PBP, NT5C2, ATP6AP1, GPD2, CBFB, NELFCD, AFG2B, PHF20L1, ATP1B1, SMG9, SRRT, DAXX, MAP3K9, LSM14A, IKBKG, LAMC1, HIF1AN, ADCK1, RCC2, DYNLT2, NUP93, DDX20, TBX3, E4F1, GPHRA, UBXN1, GTF3C2, NCOA5, RC3H2, NSF, HCCS, ARIH2, RPRD2, SLC35G2, RUMY1, MED7, PIN4, UBE2A, GTF3C3, DOCK9, AHCTF1, FAIM, USP14, RICTOR, LSM11, FDXR, ZNF397, SF3A2, USP24, CDCA8, SSH3, RABGAP1L, NUP205, ZFP64, JPT1, SDE2, EHMT2, ANKRA2, GPC3, FAM199X, MOB1A, KIF4A, TIMM29, BRAT1, RAD9A, MRS2, ZMAT2, KIF5B, CCNB1, SLF2, STAMBPL1, BRD8, PARN, ATRX, CHMP1A, GGCT, CSNK1A1, MCRS1, EIF4ENIF1, RPL37, CAMK1D, G2E3, SAMHD1, NPLOC4, ACYP1, FAM133B, TMEM106C, GPBP1, PRKRIP1, RO60, SPG11, GRB2, PRPF31, SLC60A2, CCDC34, BAMBI, WDR48, ZNF672, RAD1, SUPT20H, C18orf54, MORC2, FLYWCH1, HLTF, TAF1A, TMEM201, SETD4, EIF4EBP2, RUBCN, ATOX1, TRIM41, MACROH2A2, NUP98, SEPTIN6, DDX27, ERBIN, MCM8, TGS1, INTS4, CALCOCO1, CEP95, ZSCAN16, UBIAD1, ZBTB1, TSNAX, USP36, WDR46, PPOX, PLOD3, NCOA2, USP31, COG2

Column: OTT-6-447-S4.xml.xls-t-test_p-value_threshold_0_05-Unnamed_110
Caption: Health. The fold changes of genes that were upregulated in cancer are also reported (**Supplementary Table 4**)  The fold change of genes that were upregulated in cancer
Genes (1497): EXOC5, TSFM, CEP57, VDAC3, DDI2, MIPEP, NUP50, TRIO, ANP32A, CENPF, ZC3H13, AGK, CACNG4, AP1AR, PIK3C3, DYRK3, SNX4, MSMO1, HIGD1A, SUCLG2, MRPS14, IFIT2, ERCC4, TCL1A, RORA, ZNF124, ZFAND6, GINS1, STT3A, NEU3, GAPVD1, BMP2K, DCPH1, PPM1B, GCFC2, PDS5A, ITPR2, CUL5, UGT1A10, PCYOX1, ETNK1, AFP, C5orf22, PRDM10, SAMM50, DCT, PPIB, TNFRSF11A, SRPK2, ANKRD46, EGLN1, SDHAF3, NAP1L3, YY1, VPS13B, LIMD1, COPS7B, BUB3, KNG1, ACSL6, SPTBN1, SLC39A8, SLC16A10, SEC23IP, METTL4, KCTD20, ALG5, MRPS18A, PEX13, PHTF1, MEGF9, CCT8, BAG5, SNX3, GSS, TMED7, KPNA1, SLC35E3, RAPGEF5, CIITA, SUPV3L1, KRT75, WNK1, TEC, CYP2B6, ASCC1, RP2, FGG, HADH, DMD, KLHL4, FRK, PDIA3, RPP14, CUL4B, TFCP2L1, RUFY3, CXCR1, SMN2, GMCL1, UGT2B15, HNRNPA3, CALD1, FANCI, CPEB1, ARL6IP1, ALDH7A1, MCC, EPS15L1, STAT2, PPP4R1, CLP1, OGFOD3, GALNT8, ENPP1, UBAC1, TNPO1, ANXA11, PRKCI, CCDC186, SHOC2, EIF5, KCNQ1, MCM5, MED1, YTHDC2, EXPH5, NUDT4, APBB2, OTC, NPAT, TSPO2, TWF1, UBXN2B, TOMM70, PON2, RPL39, SUMO4, SIL1, CADPS2, PLS3, LRIF1, CD36, SLCO1B1, MED13L, TGM5, GPR137, METAP2, ZMIZ2, CHRNA3, VCPIP1, TRAPPC8, SLC19A1, AFF2, KRR1, RMND5A, ZNF22, APOA1, CUZD1, CDK2AP1, MICB, INTS7, TP53TG3, NFYB, PRKAR1A, ATP5F1A, H3-3A, ATP12A, SORT1, ARMC1, CYRIA, MOCS2, TIMM17A, GGA2, SMAD5, RBM22, POM121L2, DCAF17, CELSR1, THRA, FAM169A, PSENEN, MUC5AC, TUT4, CYP3A4, HTATIP2, TBXT, PKP3, ELOA, ATRX, PRDX6, SMC3, LHX6, GPLD1, RNF115, ADSS2, PHLDB1, ZNF148, SATB2, F13B, CABP5, PTPN1, AP3D1, GUF1, AR, CHAC1, S1PR1, PSMC2, CBX3, UTP20, OCRL, PIGR, MINPP1, SAT1, SLC16A1, RNF19B, AMBP, TRIM37, UBE2G1, DNAAF2, CHRM4, CDK13, SLC35D1, ISOC1, SLC6A2, BDH2, RALGAPA1, ADAM12, EPHA1, NEK1, MAP4K4, CCDC6, NECAB2, MPDZ, PSG6, SLC25A14, ERI2, KDM6A, EHHADH, POLA2, RAB26, SPCS2, MRPL19, TXN, SNRK, CAMK1G, PDSS2, PNLIPRP1, PSMA2, TOMM34, CMKLR1, TMEM183A, ITM2A, KNTC1, ZBED4, OGT, PAPOLA, HAUS6, UBE2J1, ATP10A, IQGAP2, SP100, BRAP, TAAR5, NKRF, MEP1B, CEP104, OIP5, RB1CC1, SYT12, LARP4, TBCE, EFR3A, RSF1, NLK, MYCBP, CFHR1, TYMS, SERBP1, AMFR, CYB5R4, SLC26A2, UBE4B, ADD3, QKI, NELL2, SECISBP2L, TIA1, FANCG, TGOLN2, TBC1D8, CHN2, SLC30A10, DIABLO, USP14, IREB2, RAP1A, UGT1A5, SLC30A1, CDK9, ITCH, USO1, XIAP, TOP1, KLHL24, EXOSC8, CRBN, SPINK5, LIAS, PPP2R3A, ITM2B, MLLT10, EFCAB11, MBNL3, PHYH, INTS13, CEP70, LACTB2, PAH, GALNT1, NBN, SGCD, CSNK1G3, LAMA4, ATP6V0E2, CPPED1, ATP5MG, HGF, OSER1, CEPT1, H4C8, HHLA1, GPR107, RBBP5, PASK, PDIA6, GRM8, WDR33, CDK14, MPZL2, NOS1, KLRD1, STARD13, RRM2, ALDH3A2, HIBCH, EDEM3, CHD4, AKR7A2, DUSP10, RRN3, SKIC3, SEPHS2, SEC23A, SNAPC3, RETREG2, RAB2A, SLC11A2, ETFA, PMPCB, CEP85, DDX17, SNX27, ATXN7L3B, DENR, ADCY1, HOXB5, RNASEL, NSL1, MTUS1, TCAF1, SCP2, SEL1L, PPP1R7, PENK, CANT1, XPO7, IFI16, ESF1, OSBPL11, SYT13, AGGF1, EEF1A1, E2F3, DTNA, ATP6V1C1, SNX10, KIF5A, MYO1B, EXOC7, DESI2, ZNF142, TXNDC9, KCNA1, RYK, NR1I2, TOP2A, CDK17, UBE2G2, UGT2A3, ATF2, SLC1A4, ABHD2, NAA15, GNG10, MFAP3L, LRRC31, CRB1, COG5, SLC30A5, HMGN5, CDK8, NXT2, PMAIP1, PGM3, EZR, FAM162A, MDH2, SCCPDH, YWHAZ, PIK3CA, PRR14L, NEK11, PLAA, RASSF4, ZNF443, CDC42BPA, RAB35, CFHR2, ZZEF1, TRA2A, SEC24D, HSPA9, CYB561, PDE3B, WNT16, ARMC8, HADHA, ZNF200, PSG3, PKP2, FLRT3, RYBP, CEP43, OSBPL10, LPGAT1, PTBP3, PARM1, PRR3, TMEM53, DERA, PSMD4, EVI5, ZFR, KCNJ5, GALK2, GTF2H2C_2, HTATSF1, TNFSF8, GNB1, ZNF862, NDUFS2, KPNA6, FBXO28, MBIP, AKR1C2, NUTF2, APAF1, SLC7A8, ZNF146, ZNF710, RPS6KB1, CD164, SIRT5, WDR70, TGFBR1, TSPAN6, CASP6, MRPL11, NFATC2IP, SETD1B, NUDT11, SGCB, FKBP14, IL5RA, UBE3A, AGO1, DHX35, ATP1B1, AAGAB, CDK2, MANEA, IFIT5, ME1, HGH1, OR1D5, EXD2, CRAT, CDC45, TEX30, HTR1F, RAP1GDS1, MAP3K2, ROCK2, MINDY2, TNIK, RBM12B, ZNF264, RDH11, TANK, SERPINA7, ORC6, MCMBP, PAOX, PAQR3, RPE, EEA1, ACTR2, HIPK3, TBC1D9, APOA2, NUDT21, UQCC1, ZFYVE9, NCBP3, RNGTT, PPP4C, UBB, FASTK, TTF2, NOL4, H3C8, UGT2B28, CXADR, RREB1, BLTP1, DCTN5, CDH4, SRSF7, ZNF281, LAMP1, NFAT5, TLE1, UGT2B4, PPIG, EPM2A, ZG16, N4BP1, TMOD3, CAMSAP1, GOLIM4, AGFG1, VRK3, B2M, ADIPOR1, DNAJC3, HDHD5, EED, ABCG2, RNF14, ENC1, OR1D4, ITGB3, RBL2, RAD23B, SLC17A4, SLC5A3, UGT1A6, ACKR5, ARFGEF1, TMEM106B, UBE2K, UNG, ALDH18A1, MYL6, PDE6D, PPP5C, AHSG, AIMP1, CCNE1, UGT1A9, MAOB, CACFD1, HACD3, C1QTNF3, ZNF224, SLC24A1, PTP4A2, FERMT2, ATP6V0A1, PGRMC1, EMC1, RC3H2, CEP76, ACTR6, HELLS, PITPNC1, KRTAP5-8, PCK1, PIK3R1, CHCHD7, RHOBTB3, FGB, CES1, NXF2, MAP3K5, KIF5B, SEC24B, YAF2, PIK3CB, PLPP3, NXF2B, CCND1, APIP, HBS1L, SMC5, SGK2, UBFD1, PDXK, RAD21, REV3L, MARCKS, YLPM1, TGIF2, AGO3, CAPZB, PDE4DIP, SMURF2, TFAM, G3BP2, CYP11A1, NRIP3, ZKSCAN1, ADH1C, GRK6, MOB1A, CASP8, SERP1, GBP1, DDX18, CRCP, DBR1, SERINC5, TF, FLOT1, TMEM63A, KDM4A, ADH6, RABGGTB, TOR1AIP1, MBNL2, ARL1, MCM6, STAMBP, FBXL5, TMPO, MTRF1, DDX60, FYN, CAT, AGPS, MDM2, CDC50A, SLC20A2, CYCS, TRAPPC13, KRAS, WASHC4, RBM48, MCM4, TAC3, RPS27L, ACP1, SUZ12, DYRK1A, HSD17B6, REEP1, SUMO1, PANK3, CFLAR, CIAO1, PTPN4, STAM2, TTC3, GABPB1, BPHL, SF3B1, CDH1, DSN1, UBE2NL, RNF170, HNMT, TP53I11, DPY19L1, ELOVL6, HMGN1, SUB1, RUVBL1, PRKACB, SULT2A1, TP53TG3B, CCDC170, TRIM2, CCNT2, UBXN4, ARL5A, TMED2, ANO3, UMPS, AASDHPPT, MYNN, ERCC8, FNTB, ACTR3, GNAS, USP53, ILF3, CLCN5, PRELID3B, KCTD3, POGLUT2, BMX, PFDN6, SUCLG1, UFL1, PEG10, CCDC7, LPAR2, GPATCH8, PRAMEF12, NIPAL2, ABRAXAS2, DICER1, SNAP25, SYNCRIP, UGT1A7, SLCO1B3, LRPPRC, POT1, ENTR1, LPP, IVD, WIPI1, ACBD3, PLGLB1, PEX11A, FUT2, CYP3A43, COX11, MYRIP, IDI1, ZFAND5, COL4A3, TRAK2, RIOX2, CLCN3, SPTAN1, TBCCD1, ANKRD6, HSP90B1, SEC23B, COX5A, PDS5B, MET, IL17RC, SRGAP3, SLC35A5, SIGLEC15, DIS3, ATG13, MKI67, NAA11, MAP2K4, APOBEC1, ZNF136, AQP9, FBXO21, KLHDC10, CADM3, CCNB1, F5, EFR3B, HMGB1, MGAT2, WIPI2, PIK3CG, PPIC, TRIM23, UTY, RTN4, CRKL, MMACHC, MRPL44, WWOX, QRSL1, ORC2, FLT3, PCLAF, BBX, CACNA1A, STIL, TIPARP, SOS2, ANKRD11, TTBK2, IFNGR1, HMGCS1, UBQLN3, TYW1, COA7, FBXO38, PRRC1, PALM2AKAP2, INTS6, PRPF4, PACSIN2, G3BP1, ABCD3, ZBTB43, SMG7, FLI1, XAF1, SPAG9, DCUN1D4, PPP1R9A, HTR1E, RHEB, KARS1, GART, STXBP3, CENPN, MARCHF8, DUT, CRK, ITGA6, PRKAA2, ADAT1, TRIM5, ZNF93, ADH5, AFM, SETD2, AP5S1, SSX2IP, TDO2, PARG, RAB8A, CYP2C8, CKS2, TFRC, OXR1, CYP51A1, ABI2, RAD1, KCNQ3, CD2AP, LYPLA1, SUMO2, LIMS1, NNT, SAR1B, SNX11, PLXNC1, LNPEP, PRPF40A, GRPR, LATS1, NR1D1, ODF1, WSB1, CAPZA2, TUBGCP2, GRPEL1, TBK1, PRRG1, FAM13A, ZNF587, CIT, MAN1B1, ARIH1, VDAC1, CHMP5, RIPK2, SIGLEC6, NOL11, ATP7B, P2RX7, PPFIBP1, ACVR1B, IQGAP1, ZMYM5, NCOA4, APOB, SLC2A2, EPPIN, ADAM7, NRIP1, COQ7, AK4, GOLGA5, ILRUN, WRN, CASP2, UGT1A8, CLIC4, ODR4, GRK3, DNAJB14, SP4, IKZF5, RACGAP1, EIF2B4, SLC31A1, VAV2, TAP2, AP1S2, ALDH1A1, EIF2S3, SDC2, SMARCA2, MIA2, ELP6, HGD, GALNT10, HLA-DQA1, CCT6B, FAXDC2, TDG, TMEM38B, FH, INTS8, TMEM33, DDX28, OR2B2, USP33, PCTP, ZNF510, SCAF11, CFH, SCARB2, RGS10, AMACR, SPRYD7, KAT6B, NBPF1, UCHL5, SON, ADAM10, TPD52, PCMT1, GCLC, NUP88, CCNC, CRYZ, ALDH1B1, LSM5, RNF128, ZFY, R3HDM4, ZBTB18, CDC14A, SHANK2, FDX1, CELF1, OTUD4, UBE2W, MBD5, ELOVL5, GAD1, VN1R1, ANXA7, COBLL1, ELOVL2, IL33R, SCFD1, FMR1, PCSK6, ITGAM, CEP350, SOCS6, SNX13, LRRC59, PEX14, SMN1, EID1, RNF13, TCF20, PDLIM5, TXNRD3, SMG1, BLZF1, KIR2DL3, HS2ST1, EBAG9, PDK3, UBE2B, E2F4, MTFR1, TAF9B, PRPF38B, PSMD1, NKTR, RIOK3, MIS18BP1, SERINC3, LRRC15, FAF2, CD46, ZBTB24, ZEB1, EPRS1, IGHMBP2, CYP2E1, SELENOP, PHKA1, WNT5A, NUP155, DMAC2L, CCZ1B, UGT1A4, DNAJA4, ALDOB, DLAT, RARB, GOSR2, PIGZ, LIN7C, PTEN, SYNDIG1, GNRHR, STRADA, SPIN1, CDC27, GATM, DOP1A, SIPA1L1, TTPA, UBE3B, ZNF654, CLN5, PLGLB2, CANX, PDCD4, CCDC88A, RAB4A, AHCYL1, TMBIM4, FMO5, IDE, RAPGEF2, MAP7, ZNF277, WDR77, INTS11, ALDH5A1, PNPLA3, ZMYM2, EXOSC4, NGLY1, FECH, NEK9, TP53I3, IL6ST, PDK4, PDHB, EFNB3, YIPF6, CLMN, ABCB7, CHM, FRMD8, IBTK, ATP13A3, ZC3H11A, DPP4, ETS1, ICE2, CEP170, ENDOU, SCYL2, GIT2, SLC4A4, CDC14B, PSMC6, UQCRC2, EI24, LDLRAD4, PDE10A, USP25, ACTN2, LUZP2, CNR1, CYP2C9, SFSWAP, ZCCHC4, UGT1A3, TOM1L1, PRPF39, SMAD3, IDO1, SAMHD1, ASB13, ING4, ZWINT, KCTD12, PRRC2C, PRKAB2, KLHL29, MALL, AIMP2, CORO1C, ATF7IP, NF1, SEPTIN11, PTPRC, ASPM, ATP7A, PRDM2, PDIA4, ZBTB1, ACSS3, SMAD2, EXO1, PEX16, QSER1, MED7, PRIM2, TTC1, RHBG, ZNF576, IPCEF1, SLC25A17, RPN2, CPB2, GBA3, ZBTB38, B4GALT1, ERMP1, GSPT1, SNX16, RSRC1, KCNC3, STAT1, RALGPS1, KPNA2, RANBP2, WDR44, UGT1A1, HCCS, KIAA0232, SNTB1, NFE2L2, SPRING1, MBL2, ATM, SYPL1, TIMM8A, RFX7, MYO6, IKZF3, PUS7L, TRAM1, IL6R, ATP2B1, APC, MYOC, RUNX1T1, SLC35A3, CAMKK2, PREP, CNNM2, TEAD1, LRIG2, NTRK2, LRRC8D, GFPT1, NMD3, AP3B1, PTCD3, ATP6V0A2, HLF, ARPC4, CD3G, R3HDM1, FTH1, GLUL, GTF2H2C, FNDC3A, PI3, DDX3Y, DPY19L4, C1QBP, CUL2, MSL3, APPBP2, ASB9, OCA2, SART3, FEM1C, GYPB, CTCFL, SFT2D2, UBR2, RFC2, SLC25A11, METTL8, MRS2, AKAP13, MAP7D3, IL1RAPL2, ZSCAN5A, ATG10, ZNF273, GSE1, ARHGEF12, CAND1, ERAP1, DDC, SIDT2, NENF, SLC17A5, UQCRB, ATXN3, F11R, ZDHHC13, DPY30, AVPR1B, ZFYVE16, GADD45A, PHACTR2, PSME4, ALG8, CPNE3, MEMO1, CLN8, ITGB6, TCF7L2, SHLD2, FOXN2, PALS1, RBKS, PDSS1, RBM25, NCOA3, BMPR2, PPP4R3A, AK2, FUS, BIRC2, RSRP1, ARF6, GLUD1, FABP7, PTPN11, KLHL20, DBT, PPM1A, TMCO1, AIFM1, MME, PEX3, ADAM15, NFS1, USP1, ADH1B, ADH1A, PDCL3, BCO1, VPS13A, COL4A4, SAP18, DAZAP2, TMX1, METTL13, WASL, PAK2, PSMB2, BCLAF1, CDC40, TRIM10, PGGT1B, NDUFA5, FOLR1, AADAC, GTF2H2, CDCA8, SDHD, ACVR2B, DHFR, PLEKHB2, TNR, LDAH, HSPD1, YES1, GLYAT, DYRK2, GSTA1, CDYL, DCTN4, MYL12A, KIF4A, CYLD, MC2R, USP3, AURKA, CA14, BMI1, TMEM97, SORD, DHX9, ATP8A1, KIF2A, RECQL, HOXC10, PROX1, GGA1, BLTP3B, PYGB, POLR2D, MAX, ZBTB39, HAUS3, NBPF10, CCZ1, PDGFA, MR1, HIPK1, IDH3A, POLE2, NUSAP1, PAX6, ABI1, ADCY2, SMARCC1, GTPBP8, RBBP4, FBXO34, ZKSCAN5, AP5M1, PLIN1, SNRNP40, PSG1, MTSS1, NAPG, TAX1BP1, ATG12, PTP4A1, SH3BP2, ACOX1, PNRC2, ISCA1, AKR1C1, DIO1, LONP2, PTPRB, SIKE1, TMEM260, SET, SGMS1, ATP6V1A, FMO3, PTTG1, LYST, HCFC2, MRPS31, GNS, MAGT1, GABPA, MYL4, RDX, BAK1, NLGN4Y, BRCC3, HSPA4, EIF2S1, SSR3, GLUD2, SERPINC1, EIF4G1, FBXO42, HHIPL2, KPNA3, INSIG2, HSPH1, PPFIA1, PRKAG2, KLF6, NET1, NR5A2, PPP4R2, RAB14, GLOD4, PPP1R10, RMDN1, PGRMC2, UBE2H, F2RL1, OR2F2, NEDD4L, MAP4, CNTNAP2, CENPA, CSNK1A1, CDC42, CSNK2A1, TXNIP, PSMD9, ENTPD7, ATAD2, USP34, OVGP1, ST3GAL6, RPN1, CLTCL1, SPAST, SARAF, DNAJA2, HFE, CAST, NUP54, PLXDC1, NDE1, ANKRD40, TES, SLC2A5, MBOAT2, TAT, WDR48, SMG6, PSMF1, GATC, YTHDF3, AP1S1, CYTH1, SMCHD1, BCL11A, MCM2, IL1A, LAMP2, ARHGEF5, ALB, ATP6V0D1, MBNL1, TSN, SPEN, TRAPPC9, PKIA, RAD17, SLC25A36, MTDH, FRAT2, CAAP1, USP46, CNOT8, RABGGTA, KRT33B, OARD1, SCD, EXOSC2, TBC1D22A, SPTSSA, SCAMP1, CAMSAP2, SUPT20H, BCL2L14, CYB5B, SSR1, SEC63, PGAP2, NCOA2, BTRC, IGL, EHBP1, USP15, RBM5, KPNB1, TRIP11, RET, TBC1D8B, HPD, SRP72, SRPRA, NFIL3, RABGAP1L, SIRT6, ELF1, EPHB2, CHD1L, ADNP2, MTAP, ADK, ETNPPL, EIF4E, TAS2R14, DERL1, H3C6, FIBP
